Paper: PMC8572371
Gene lists read by software from the paper's tables and supplementary files (Rummagene). Names were converted to human gene symbols, whatever the organism studied; row order is not kept.

Column: v1.xml-Table_2-Mutation
Genes (15): VHL, SDHD, TMEM127, SDHB, NF1, RET, MAML3, EPAS1, CSDE1, SDHAF2, SDHC, HRAS, FH, MAX, SDHA
